Source: Rummagene, which extracts columns of genes from supplementary tables. Genes are given as human symbols even where the study used another organism, and not in the table's order.

Genes (13): CCL11, CCL2, CCL3, CCL4, CCL5, CRP, CXCL10, FABP2, IL10, IL15, IL6, IL6R, VEGFA
Column: ppat.1004433.s007.docx-0-Parameter; ppat.1004433.s007.docx-0-Parameter_1
Caption: the 16 cytokines and chemokines measured dramatically elevated in TB-IRIS patients (Figure 1D and **Table S1**)  Distribution of plasma biomarkers and cell counts in the Indian Cohort. (DOCX)  Click here for additional data file

Genes (11): CCL11, CCL2, CCL3, CCL4, CXCL10, FABP2, IL10, IL6, IL6R, TNF, VEGFA
Column: ppat.1004433.s001.xlsx-India-IRIS_week_0-Variable_2
Caption: (P<0.05) between all the variables measured. Data were analyzed using Spearman rank tests. See **Data File S1**  Correlations from South Indian Cohort. (XLSX)  Click here for additional data file

Genes (12): CCL11, CCL2, CCL3, CCL4, CCL5, CXCL10, IL10, IL15, IL6, IL6R, TNF, VEGFA
Column: ppat.1004433.s001.xlsx-India-IRIS_event-Variable_2
Caption: (P<0.05) between all the variables measured. Data were analyzed using Spearman rank tests. See **Data File S1**  Correlations from South Indian Cohort. (XLSX)  Click here for additional data file

Genes (8): CCL11, CCL3, CCL4, CXCL10, IL15, IL6, TNF, VEGFA
Column: ppat.1004433.s001.xlsx-India-Non_IRIS_week_0-Variable_2
Caption: (P<0.05) between all the variables measured. Data were analyzed using Spearman rank tests. See **Data File S1**  Correlations from South Indian Cohort. (XLSX)  Click here for additional data file

Genes (6): CCL2, CCL4, IL10, IL6, IL6R, VEGFA
Column: ppat.1004433.s001.xlsx-India-Non_IRIS_week_6-Variable_2
Caption: (P<0.05) between all the variables measured. Data were analyzed using Spearman rank tests. See **Data File S1**  Correlations from South Indian Cohort. (XLSX)  Click here for additional data file

Genes (6): CCL3, CCL4, CRP, CXCL10, IL10, TNF
Column: ppat.1004433.s002.xlsx-South_Africa_IRIS_week_0-Variable_1
Caption: in non-IRIS patients, as revealed by network analysis (P<0.001; Figure 4E, Figure S2 and **Data File S2**)  Correlations from South African Cohort. (XLSX)  Click here for additional data file

Genes (5): CCL3, CRP, IL10, IL6, TNF
Column: ppat.1004433.s002.xlsx-South_Africa_IRIS_week_0-Variable_2
Caption: in non-IRIS patients, as revealed by network analysis (P<0.001; Figure 4E, Figure S2 and **Data File S2**)  Correlations from South African Cohort. (XLSX)  Click here for additional data file

Genes (7): CCL3, CCL4, CRP, CXCL10, IL10, IL6, TNF
Column: ppat.1004433.s002.xlsx-South_Africa_IRIS_week_2-Variable_1; ppat.1004433.s002.xlsx-South_Africa_IRIS_week_2-Variable_2
Caption: in non-IRIS patients, as revealed by network analysis (P<0.001; Figure 4E, Figure S2 and **Data File S2**)  Correlations from South African Cohort. (XLSX)  Click here for additional data file

Genes (6): CCL3, CCL4, CRP, CXCL10, IL6, TNF
Column: ppat.1004433.s002.xlsx-South_Africa_Non-IRIS_week_0-Variable_1; ppat.1004433.s002.xlsx-South_Africa_Non-IRIS_week_2-Variable_1
Caption: in non-IRIS patients, as revealed by network analysis (P<0.001; Figure 4E, Figure S2 and **Data File S2**)  Correlations from South African Cohort. (XLSX)  Click here for additional data file

Genes (5): CCL4, CXCL10, IL10, IL6, TNF
Column: ppat.1004433.s002.xlsx-South_Africa_Non-IRIS_week_0-Variable_2
Caption: in non-IRIS patients, as revealed by network analysis (P<0.001; Figure 4E, Figure S2 and **Data File S2**)  Correlations from South African Cohort. (XLSX)  Click here for additional data file

Genes (6): CCL3, CCL4, CXCL10, IL10, IL6, TNF
Column: ppat.1004433.s002.xlsx-South_Africa_Non-IRIS_week_2-Variable_2
Caption: in non-IRIS patients, as revealed by network analysis (P<0.001; Figure 4E, Figure S2 and **Data File S2**)  Correlations from South African Cohort. (XLSX)  Click here for additional data file

Paper: PMC4183698
